Gene lists read by software from the paper's tables and supplementary files (Rummagene). Names were converted to human gene symbols, whatever the organism studied; row order is not kept.

Genes (15): AGAP1, DENND1A, DIAPH3, DYM, FARP1, FHIT, FNIP1, INO80, LPP, MRTFA, MYCBP2, NIPBL, TBC1D22A, WWOX, ZBTB20
Column: 41467_2022_Article_34929.nxml--Coupling_of_replicative_DNA_polymerases
Caption: wide distribution of coupling index variation tends toward lower values (Fig. 6d, Supplementary Fig. **1**)  Coupling index outliner lociNameAGAP1FHITZBTB20LPP–NIPBLFNIP1DENND1ANUTM2A-AS1DIAPH3MYCBP2FARP1INO80WWOXDYMMRTFATBC1D22A

Paper: PMC9700718
